Source: Rummagene, which extracts columns of genes from supplementary tables. Genes are given as human symbols even where the study used another organism, and not in the table's order.

Genes (117): ACTN2 APOL4 APOL6 BATF2 BST2 CADM1 CCL17 CCL22 CCL5 CCR3 CD274 CD7 CFH CH25H CLEC1A CLEC7A CLTRN CMPK2 CXCL10 CXCL11 CXCL2 DDX60 DDX60L DHX58 DNAH17 EIF2AK2 EPSTI1 ETV7 FBXO39 FRMD3 GBP1 GBP4 GBP5 GBP6 GBP7 GNB4 HELZ2 HERC5 HERC6 HLA-DOB HSH2D IDO1 IFI16 IFI27 IFI35 IFI44 IFI44L IFI6 IFIH1 IFIT1 IFIT2 IFIT3 IFIT5 IFITM1 IFITM2 IFNB1 IFNL1 IFNL2 IFNL3 IL4I1 IRF7 ISG15 ITIH6 KLHDC7B KRT39 LAMP3 LAP3 LMO2 LRP2 MAK MMP13 MX1 MX2 NKD1 NLRC5 NMI OAS1 OAS2 OAS3 OASL OSM PARP10 PARP9 PDZD2 PEX5L PHF11 PNPT1 POU3F2 PTX3 RASGRP3 RET RIGI RIPOR2 RSAD2 RTP4 SAMD9 SAMD9L SAMHD1 SDS SIDT1 SLC15A3 SLC1A3 SP110 STAT1 STAT2 TDRD7 TMEM140 TNFSF13B TRANK1 TRIM14 TRIM21 TRIM22 TRIM69 USP18 XAF1 ZBP1 ZNFX1
Column: Table1.xlsx-Table_S7_overlap_117genes-Tab_S7_Gene_list_117_overlapping_genes_in_contrast_A_UP_and_contrast_B_DOWN

Genes (71): ADAR ADCY10 ANKFY1 CEP295NL CSF2 CYP1A1 CYP4X1 DTX3L DUSP15 EID3 EXOC3L1 FGF19 FLT3LG GLI3 H1-4 H2AC16 H2AC20 H2BC9 HRCT1 ID4 IFITM3 IL12A IL6 IRF1 IRF9 ISG20 LGALS9 LGALS9B LGALS9C MAP1LC3B2 MB21D2 MEP1B MT2A NEURL3 NFKBIA NGFR NPR3 NT5C3A NUAK2 OR52B4 OR52N4 PARP12 PARP14 PLA1A PML POLDIP3 POU2AF2 POU4F3 PTGFR RASGEF1B RBM44 REC8 RGS16 RNF19B RNF213 SELPLG SLC25A28 SOCS1 SP100 SRMS TAP1 TAP2 THEMIS2 TIPARP TNF TNFAIP3 TNFSF10 TRIM25 TRIM5 UBE2L6 ZC3HAV1
Column: Table1.xlsx-Table_S7_overlap_117genes-Unnamed_1

Genes (629): AADAC ABCA12 ABCB11 ACER2 ACTA2 ACTBL2 ACTRT3 ACVRL1 ADAMTS10 ADAMTS4 ADAMTS6 ADAMTS7 ADGRG5 ADGRG7 ADHFE1 ADM2 ADPRS ADRA2B AGGF1 AGR3 AKAP3 ALDOB ALPI AMER1 AMIGO1 ANKRD31 ANKRD34B AP5M1 APPBP2 ARHGEF25 ARHGEF39 ARHGEF4 ARL14EPL ARMC12 ASAH2B ASPHD2 ATP10A AVPR1A AVPR1B B3GALT6 B3GALT9 B3GAT1 B3GNT7 B4GALT6 BAHCC1 BCAN BCDIN3D BCL2 BDKRB2 BEAN1 BEST3 BMP3 BNIP5 BRCA2 BTBD19 C12orf60 C15orf62 C17orf107 C1GALT1C1L C1QTNF3 C1orf116 C1orf167 C1orf74 C21orf91 C2CD4C C3orf70 C4BPA C6orf120 C6orf15 C6orf62 CAAP1 CACNA1I CACNG8 CALHM5 CAPN3 CASR CBFA2T3 CCDC146 CCDC180 CCDC194 CCDC71L CCN2 CCNYL1 CCR1 CCR9 CD1D CD22 CD34 CD6 CD83 CDC25A CDSN CEACAM5 CEACAM6 CEP19 CEP41 CFAP263 CHD5 CHL1 CHRM1 CHRNB4 CHST10 CHST14 CHST2 CHST4 CHST6 CIMIP5 CLCN1 CLCN4 CLCNKA CLDN2 CMKLR1 CNGB1 CNR1 COCH COL8A2 CPLANE2 CRIP3 CSTF3 CTDSP1 CX3CL1 CXCL17 CXXC4 CYP21A2 CYP24A1 CYP26B1 CYP2A13 CYP2R1 CYTH4 DCLRE1C DDX28 DHRS9 DIPK1A DLEC1 DLX4 DNAAF10 DNAAF8 DNAH9 DOLK DUOXA2 DUSP6 E2F2 EDN1 EFNA2 EGR1 EGR2 EGR3 EGR4 EHD3 EHHADH ENDOU EPHA4 EPHA7 EPPK1 ERCC6L ESRRG ETFBKMT ETS2 ETV1 ETV4 ETV5 EXO5 EXTL2 F2R FAF2 FAM111B FAM124A FAM3D FAM43A FAM90A1 FAP FBN2 FBXL22 FBXO36 FBXO43 FDXACB1 FERMT3 FGA FGF13 FGF5 FILIP1L FJX1 FLRT3 FNDC10 FOXD2 FOXL1 FRAT1 FRMD8 FSCN2 FXN FZD9 GCM1 GDPGP1 GEN1 GHRHR GIMAP4 GJB4 GLI1 GLI2 GLIPR1 GLIPR2 GNA14 GNB3 GPR75 GPT GRHL3 GRIN2D GRM5 GSDMA GSDMC GSG1L GSX2 H2AC15 H3C6 HARBI1 HAS2 HCAR1 HDX HES2 HMCN2 HNF4G HOXA2 HOXA5 HOXC6 HPN HPS6 HRH1 HSD17B14 HSD17B2 HSPA1L HSPB9 HUNK IKZF3 IL22RA1 IL7 INHBA INHBE IQCC IRAK3 ITGB3 ITIH5 ITPRIPL2 JPH3 KBTBD11 KCNJ3 KCNMB1 KCNQ4 KCNS1 KCNT2 KCTD21 KDM4D KDR KIAA0040 KIAA1755 KIF26A KIF26B KIRREL2 KLF8 KRT12 KRT13 KRT20 KRT6B KRT79 KRT86 KRT9 KRTCAP2 LCK LCMT2 LCP2 LDB3 LHFPL1 LHX1 LIF LINGO1 LIPC LIPH LOXL3 LPAR1 LRRC66 LTK MAGEB5 MAGEC3 MAP2K6 MDFI MED18 MEFV MEGF10 MEX3A MFAP2 MGAT2 MLKL MMAA MMACHC MMP1 MN1 MOB3C MOCS3 MTHFR MTNAP1 MTNR1A MTRFR MUC13 MVB12B MXRA5 MYD88 MYEOV MYRFL N4BP1 NAIP NCCRP1 NEK3 NEK5 NEK8 NES NFAM1 NHERF4 NHLRC1 NKX3-1 NKX3-2 NLRP1 NLRX1 NOVA2 NTNG2 OAF OPRL1 OR1F1 OSBPL5 OSTN P2RX6 P2RX7 P2RY2 P3H4 PADI3 PAK5 PAQR8 PAQR9 PARP15 PARS2 PCDH9 PCDHB13 PDE3B PDE4B PDE8B PEX12 PHF24 PHYHIP PI16 PI3 PIGM PIK3AP1 PIK3R3 PINLYP PLAC8 PLAGL2 PLAT PLEKHG4B PLEKHG7 PLPP6 PLSCR2 PLXNA2 PLXNC1 PNMA8A PODXL POLR3B POM121L2 POTEE POU2F2 PPM1K PPP1R10 PPP2R2B PRDM1 PRDM11 PRDM8 PRMT6 PRR29 PSD4 PSKH1 PTGER2 PTGIR PURG PYGO1 RAB19 RAB42 RAB7B RAG1 RANBP6 RAPGEF3 RASA4 RASAL3 RASL10B RASL11B RECQL5 RFPL1 RFPL2 RHOJ RIBC2 RIPK1 RP1L1 RSPH10B2 RSPO3 RTL5 RTN4RL1 RUFY4 RWDD2A RYR2 S100A9 S1PR3 SAA4 SACK1E SALL2 SBK3 SBSN SCUBE3 SCYL3 SDR16C5 SDR42E1 SECTM1 SEMA3A SEMA6B SEPTIN4 SERPINE1 SFT2D3 SFTPA2 SHH SHISA2 SIRPB2 SIX5 SLAMF6 SLC13A5 SLC16A13 SLC22A31 SLC24A2 SLC25A45 SLC26A2 SLC26A9 SLC28A3 SLC2A10 SLC30A2 SLC35B4 SLC35C1 SLC38A3 SLC38A7 SLC52A1 SLC52A3 SLC6A14 SLC9A8 SLC9A9 SLCO4C1 SLFN12 SLFN5 SMIM10L2B SMIM32 SOCS2 SORBS1 SOWAHA SP140 SPDEF SPRED3 SPRY4 SPTB ST3GAL2 STEAP1B STING1 STOML1 STOX1 STX19 STX1B SUSD3 SYTL5 TAGAP TANGO6 TASOR TCIM TDRD6 TEX19 TGM1 TGM2 THAP6 TIGD3 TINAG TLNRD1 TLR4 TLR5 TM4SF4 TMEM121B TMEM150B TMEM150C TMEM151A TMEM169 TMEM187 TMEM217 TMEM221 TMTC1 TNFAIP2 TNFRSF11B TNFRSF9 TNFSF15 TOGARAM2 TRAM1L1 TRIL TRIM17 TRMT10C TSPAN18 TSSK6 TTC32 TULP2 TXK TYMP UBASH3B UBQLNL UCN3 UMODL1 UNC50 USH1G USP51 VANGL1 VASH1 VIL1 VSIG1 VSTM2L VSTM5 VWF WDR5B WDR73 WNT16 WNT3 WNT5B WNT8B XDH XKR9 XRCC2 ZBED3 ZBED8L ZBTB6 ZBTB8A ZBTB8B ZBTB9 ZC3H10 ZC3H12C ZC3H4 ZDHHC14 ZFP30 ZFP37 ZFP57 ZFP69 ZFP69B ZGLP1 ZIC5 ZKSCAN2 ZKSCAN3 ZKSCAN7 ZNF155 ZNF17 ZNF181 ZNF189 ZNF200 ZNF211 ZNF214 ZNF215 ZNF221 ZNF223 ZNF225 ZNF229 ZNF233 ZNF234 ZNF256 ZNF268 ZNF274 ZNF275 ZNF28 ZNF30 ZNF302 ZNF304 ZNF311 ZNF354C ZNF37A ZNF382 ZNF41 ZNF416 ZNF417 ZNF429 ZNF432 ZNF441 ZNF442 ZNF45 ZNF484 ZNF497 ZNF501 ZNF543 ZNF547 ZNF563 ZNF564 ZNF566 ZNF572 ZNF585B ZNF594 ZNF606 ZNF607 ZNF613 ZNF614 ZNF615 ZNF620 ZNF623 ZNF624 ZNF629 ZNF658 ZNF662 ZNF671 ZNF689 ZNF699 ZNF708 ZNF737 ZNF75A ZNF764 ZNF772 ZNF776 ZNF780A ZNF786 ZNF79 ZNF791 ZNF792 ZNF837 ZNF845 ZNF888 ZPLD1 ZSCAN10 ZSCAN20 ZSCAN32 ZSWIM3
Column: Table1.xlsx-Table_S7_overlap_117genes-Unnamed_2

Genes (300): ABCB11 ACTBL2 ACTRT3 ADAMTS10 ADAMTS7 ADGRG5 ADGRG7 ADRA2B AKAP3 ALDOB AMER1 AMIGO1 APOL4 ARHGEF25 ARHGEF39 ARHGEF4 ARL14EPL ASAH2B AVPR1A B3GALT6 B3GALT9 B3GAT1 BAHCC1 BATF2 BCL2 BDKRB2 BEAN1 BMP3 BRCA2 BTBD19 C15orf62 C2CD4C C4BPA C6orf15 CACNG8 CAPN3 CASR CCDC180 CCDC71L CCN2 CCR1 CCR3 CCR9 CD22 CD6 CDSN CEP19 CEP41 CFAP263 CHL1 CHST10 CHST14 CHST4 CHST6 CLDN2 CNR1 CTDSP1 CXCL11 CXXC4 CYP24A1 CYP26B1 CYTH4 DCLRE1C DDX28 DHRS9 DLEC1 DNAAF10 DNAAF8 DOLK DUSP6 EFNA2 EGR1 EGR2 EGR3 EGR4 EHD3 EPPK1 ESRRG ETFBKMT EXO5 F2R FAM111B FAM124A FAM43A FBN2 FBXL22 FBXO43 FERMT3 FGA FGF13 FOXL1 FRAT1 FRMD8 FSCN2 GDPGP1 GEN1 GHRHR GJB4 GLI1 GLIPR1 GNB3 GRHL3 GRIN2D GRM5 GSDMA GSDMC H3C6 HES2 HMCN2 HOXC6 HPN HPS6 HRH1 HSD17B2 IFNL1 IQCC IRAK3 ITGB3 ITIH5 JPH3 KBTBD11 KCNMB1 KCNQ4 KCNS1 KCNT2 KDM4D KDR KIAA0040 KLF8 KLHDC7B KRT12 KRT20 KRT6B KRT79 LCK LCMT2 LHX1 LOXL3 LRRC66 MAGEB5 MAP2K6 MDFI MEGF10 MFAP2 MMACHC MMP1 MTNR1A MVB12B MXRA5 NAIP NCCRP1 NEK3 NES NFAM1 NHERF4 NHLRC1 NKX3-2 NLRP1 NLRX1 NOVA2 OPRL1 OR1F1 OSBPL5 P2RX7 P3H4 PAQR8 PAQR9 PDZD2 PEX12 PHYHIP PI3 PIGM PLAT PLEKHG4B PLEKHG7 PLPP6 PLXNC1 PNMA8A PPP1R10 PRDM1 PRDM8 PRMT6 PSD4 PSKH1 PURG RAB19 RAB42 RAB7B RAG1 RAPGEF3 RECQL5 RET RFPL2 RHOJ RIBC2 RIPK1 RP1L1 S100A9 SAMD9 SBSN SCUBE3 SCYL3 SDR42E1 SFT2D3 SHH SIRPB2 SIX5 SLC13A5 SLC16A13 SLC25A45 SLC26A2 SLC2A10 SLC35B4 SLC38A3 SLC52A3 SLC6A14 SLC9A9 SMIM32 SOWAHA SP140 SPDEF SPTB STEAP1B STING1 STOX1 STX1B SYTL5 TANGO6 TASOR TGM2 TM4SF4 TMEM121B TMEM150B TMEM150C TMEM151A TMEM169 TMEM187 TMEM221 TNFRSF11B TOGARAM2 TRAM1L1 TRIM17 TSSK6 UBASH3B UCN3 UMODL1 USH1G VASH1 VIL1 VSIG1 VSTM5 VWF WDR5B WNT3 XRCC2 ZC3H4 ZFP30 ZFP37 ZFP57 ZFP69 ZIC5 ZKSCAN7 ZNF17 ZNF181 ZNF189 ZNF214 ZNF221 ZNF225 ZNF233 ZNF268 ZNF30 ZNF302 ZNF311 ZNF354C ZNF37A ZNF382 ZNF41 ZNF429 ZNF432 ZNF497 ZNF543 ZNF547 ZNF572 ZNF585B ZNF594 ZNF606 ZNF613 ZNF629 ZNF662 ZNF708 ZNF75A ZNF764 ZNF780A ZNF786 ZNF792 ZNF837 ZPLD1 ZSCAN10 ZSCAN32 ZSWIM3
Column: Table1.xlsx-Table_S10-Tab_S10_Gene_list_302_overlapping_genes_in_contrast_B_DOWN_and_contrast_C_DOWN

Genes (445): AADAC ABCA12 ACER2 ACTA2 ACTN2 ACVRL1 ADAMTS4 ADAMTS6 ADHFE1 ADM2 ADPRS AGGF1 AGR3 ALPI ANKRD31 ANKRD34B AP5M1 APOL6 APPBP2 ARMC12 ASPHD2 ATP10A AVPR1B B3GNT7 B4GALT6 BCAN BCDIN3D BEST3 BNIP5 BST2 C12orf60 C17orf107 C1GALT1C1L C1QTNF3 C1orf116 C1orf167 C1orf74 C21orf91 C3orf70 C6orf120 C6orf62 CAAP1 CACNA1I CADM1 CALHM5 CBFA2T3 CCDC146 CCDC194 CCL17 CCL22 CCL5 CCNYL1 CD1D CD274 CD34 CD7 CD83 CDC25A CEACAM5 CEACAM6 CFH CH25H CHD5 CHRM1 CHRNB4 CHST2 CIMIP5 CLCN1 CLCN4 CLCNKA CLEC1A CLEC7A CLTRN CMKLR1 CMPK2 CNGB1 COCH COL8A2 CPLANE2 CRIP3 CSTF3 CX3CL1 CXCL10 CXCL17 CXCL2 CYP21A2 CYP2A13 CYP2R1 DDX60 DDX60L DHX58 DIPK1A DLX4 DNAH17 DNAH9 DUOXA2 E2F2 EDN1 EHHADH EIF2AK2 ENDOU EPHA4 EPHA7 EPSTI1 ERCC6L ETS2 ETV1 ETV4 ETV5 ETV7 EXTL2 FAF2 FAM3D FAM90A1 FAP FBXO36 FBXO39 FDXACB1 FGF5 FILIP1L FJX1 FLRT3 FNDC10 FOXD2 FRMD3 FXN FZD9 GBP1 GBP4 GBP5 GBP6 GBP7 GCM1 GIMAP4 GLI2 GLIPR2 GNA14 GNB4 GPR75 GPT GSG1L GSX2 H2AC15 HARBI1 HAS2 HCAR1 HDX HELZ2 HERC5 HERC6 HLA-DOB HNF4G HOXA2 HOXA5 HSD17B14 HSH2D HSPA1L HSPB9 HUNK IDO1 IFI16 IFI27 IFI35 IFI44 IFI44L IFI6 IFIH1 IFIT1 IFIT2 IFIT3 IFIT5 IFITM1 IFITM2 IFNB1 IFNL2 IFNL3 IKZF3 IL22RA1 IL4I1 IL7 INHBA INHBE IRF7 ISG15 ITIH6 ITPRIPL2 KCNJ3 KCTD21 KIAA1755 KIF26A KIF26B KIRREL2 KRT13 KRT39 KRT86 KRT9 KRTCAP2 LAMP3 LAP3 LCP2 LDB3 LHFPL1 LIF LINGO1 LIPC LIPH LMO2 LPAR1 LRP2 LTK MAGEC3 MAK MED18 MEFV MEX3A MGAT2 MLKL MMAA MMP13 MN1 MOB3C MOCS3 MTHFR MTNAP1 MTRFR MUC13 MX1 MX2 MYD88 MYEOV MYRFL N4BP1 NEK5 NEK8 NKD1 NKX3-1 NLRC5 NMI NTNG2 OAF OAS1 OAS2 OAS3 OASL OSM OSTN P2RX6 P2RY2 PADI3 PAK5 PARP10 PARP15 PARP9 PARS2 PCDH9 PCDHB13 PDE3B PDE4B PDE8B PEX5L PHF11 PHF24 PI16 PIK3AP1 PIK3R3 PINLYP PLAC8 PLAGL2 PLSCR2 PLXNA2 PNPT1 PODXL POLR3B POM121L2 POTEE POU2F2 POU3F2 PPM1K PPP2R2B PRDM11 PRR29 PTGER2 PTGIR PTX3 PYGO1 RANBP6 RASA4 RASAL3 RASGRP3 RASL10B RASL11B RFPL1 RIGI RIPOR2 RSAD2 RSPH10B2 RSPO3 RTL5 RTN4RL1 RTP4 RUFY4 RWDD2A RYR2 S1PR3 SAA4 SACK1E SALL2 SAMD9L SAMHD1 SBK3 SDR16C5 SDS SECTM1 SEMA3A SEMA6B SEPTIN4 SERPINE1 SFTPA2 SHISA2 SIDT1 SLAMF6 SLC15A3 SLC1A3 SLC22A31 SLC24A2 SLC26A9 SLC28A3 SLC30A2 SLC35C1 SLC38A7 SLC52A1 SLC9A8 SLCO4C1 SLFN12 SLFN5 SMIM10L2B SOCS2 SORBS1 SP110 SPRED3 SPRY4 ST3GAL2 STAT1 STAT2 STOML1 STX19 SUSD3 TAGAP TCIM TDRD6 TDRD7 TEX19 TGM1 THAP6 TIGD3 TINAG TLNRD1 TLR4 TLR5 TMEM140 TMEM217 TMTC1 TNFAIP2 TNFRSF9 TNFSF13B TNFSF15 TRANK1 TRIL TRIM14 TRIM21 TRIM22 TRIM69 TRMT10C TSPAN18 TTC32 TULP2 TXK TYMP UBQLNL UNC50 USP18 USP51 VANGL1 VSTM2L WDR73 WNT16 WNT5B WNT8B XAF1 XDH XKR9 ZBED3 ZBED8L ZBP1 ZBTB6 ZBTB8A ZBTB8B ZBTB9 ZC3H10 ZC3H12C ZDHHC14 ZFP69B ZGLP1 ZKSCAN2 ZKSCAN3 ZNF155 ZNF200 ZNF211 ZNF215 ZNF223 ZNF229 ZNF234 ZNF256 ZNF274 ZNF275 ZNF28 ZNF304 ZNF417 ZNF441 ZNF442 ZNF45 ZNF484 ZNF501 ZNF563 ZNF564 ZNF566 ZNF607 ZNF614 ZNF615 ZNF620 ZNF623 ZNF624 ZNF658 ZNF671 ZNF689 ZNF699 ZNF737 ZNF772 ZNF776 ZNF79 ZNF791 ZNF845 ZNF888 ZNFX1 ZSCAN20
Column: Table1.xlsx-Table_S10-Unnamed_1

Genes (363): ABCB4 ACE ACE2 ACTL10 ADAM19 ADAMTS15 ADAP2 ADAT1 ADGRE2 ADH6 ADORA1 ADPRH AFAP1L2 AGAP2 AHSG ALDH3B2 ALPG ALPL ANKRD40CL ANTXR1 ANXA13 AOC1 AOX1 APC2 APCS ARHGAP25 ARHGAP40 ARNT2 ARRB1 ASPM ASTL ATOH7 ATP13A5 ATP2A3 B4GALNT2 BIVM BRCA1 BTNL9 C11orf91 C19orf73 C21orf58 C2CD4A CALB1 CAMKV CARNS1 CAVIN3 CCDC157 CCDC166 CCDC184 CCDC187 CCDC192 CCDC74B CCL24 CCRL2 CDH15 CDH19 CDYL2 CELF5 CES1 CFAP91 CHRD CHRM4 CHRNA10 CHTF8 CIDEB CIMAP1C CIMAP2 CLDN8 CLPSL2 CMTM2 COL17A1 CORO6 CPT1C CRP CTHRC1 CTTNBP2 CXCL14 CYP27C1 CYP2W1 CYP3A7 CYP4B1 CYREN CYSRT1 DARS2 DEFB1 DET1 DGKG DISC1 DNAAF19 DNAH2 DNAH3 DNAJC28 DNAJC5G DOK7 DSG3 DYNLRB2 EBI3 EFEMP2 EFNB3 EFR3B ELN EMILIN1 ERFE ESPL1 ESPNL EXOC3L2 EYA2 FAIM2 FAM194C FAM20A FAM20C FAM78A FERMT1 FETUB FGB FGD2 FGD5 FGG FIBCD1 FKBP10 FLI1 FRMPD3 FUT5 FUZ GAL3ST4 GAS7 GBX2 GDF7 GFY GGN GPR150 GPR19 GPSM3 GRIK2 GRIN1 GRK4 HASPIN HEYL HOXA9 HOXB13 HS3ST2 HSPB6 HTR1D HTR1F HTRA1 HYDIN HYLS1 IFNE IGF2 IGF2BP1 IGFBP1 IL18R1 IMPG2 INCA1 INKA2 IQANK1 IRF4 ITGA2B ITPRID1 KCNAB3 KCND3 KIAA0825 KIT KLF14 KLHDC1 KLHL14 KLK14 KLK7 KLLN KRT24 KRTDAP LAT2 LBHD1 LBHD2 LCA5L LCTL LDLRAD2 LEFTY1 LGALS7B LHB LHX9 LIPT2 LRRC4B LRRN2 LST1 LURAP1 LXN LY6G6C MAP10 MAP3K7CL MARCHF10 MARK1 MCF2L MCIDAS MCMDC2 MEI4 MEIS3 MMP28 MMRN2 MPIG6B MR1 MROH8 MS4A8 MTCP1 MTTP MUC6 MUCL3 MYCBPAP MYO16 NALF1 NAP1L2 NFE2 NGEF NHSL2 NID2 NKAIN4 NLRP11 NMNAT2 NNMT NOS3 NOTUM NPBWR1 NPFF NR2E1 NRSN2 NTRK1 NUTM2A NWD1 NWD2 NXPH3 OOSP4B OTUD7A OXER1 PAEP PALD1 PCDHGA7 PDC PDCD1 PDE11A PDE1C PDGFRA PEX11G PID1 PKNOX2 PKP1 PLCD4 PLEKHG4 POGLUT1 POLN POU5F1B PPP1R14A PPP1R14D PRKCQ PRRT3 PRRX1 PTGIS RAB9B RAET1L RASA1 RASGRF1 RASL10A RBBP8NL REEP2 REN RHEX RIMS3 RNF170 RNF175 RNF180 RNF225 RPS6KL1 RTBDN RTN4IP1 RUNDC3A RYR1 S100A1 S100A5 SACK1A SAMSN1 SAPCD1 SCARA5 SEC14L5 SERPINB2 SERPINB3 SERPINB4 SH2D6 SHC3 SHC4 SHROOM4 SLAIN1 SLC14A1 SLC16A2 SLC22A17 SLC23A3 SLC38A11 SLC7A8 SLC8A1 SLC9B2 SMC1B SOWAHD SPEF1 SPINK5 SPTBN5 SRL SSTR5 STMN3 SULT1B1 SULT1E1 SV2C SYN1 SYNC TAF6L TEDC1 TEKTIP1 TIGAR TLDC2 TLX3 TM4SF5 TMC1 TMEM106A TMEM121 TMEM190 TMEM278 TMEM61 TMIE TMT1A TMT1B TNFSF11 TP73 TRABD2A TRABD2B TREML2 TREX2 TRIM10 TRIM40 TRMT61B TRPV2 TUBB8 TVP23A TYRP1 UBXN10 UCP3 UGT2B15 UNC13A UTS2B VAV1 VCAN VGF XKR5 ZBED8 ZMYND15 ZNF19 ZNF253 ZNF300 ZNF396 ZNF425 ZNF470 ZNF510 ZNF546 ZNF583 ZNF599 ZNF70 ZNF860
Column: Table1.xlsx-Table_S10-Unnamed_2

Genes (5): ADCY10 CYP1A1 EID3 H2AC20 POU2AF2
Column: Table1.xlsx-Table_S16-Tab_S16_Gene_list_Overlap_of_contrast_A_B_and_C_UP

Genes (83): ADM ADRB1 ALDOA ANGPTL4 ANKRD37 ARL4D ASNS BAG1 BAMBI BCKDHA BHLHE40 BNIP3 BPIFB1 CBX4 CDKN2D CELF4 CISH CLDND2 CLK3 CLSTN2 CYP51A1 DDIT3 DDIT4 DDX47 DNAH11 DNAJB9 DUSP1 DUSP2 EIF4A1 ENO2 FXYD2 GADD45G GASK1B GBE1 GCOM1 GDF15 GPNMB H1-2 HBEGF HK2 ID2 ID3 IFI30 INSIG1 KLF4 KLHL11 KLHL15 MB MED30 MSANTD3 MSMO1 MT1X NDRG1 NOTCH2NLR NRG1 NUPR1 PDK1 PDXP PHLDA2 PIM1 PIM2 PIM3 PLCE1 PLD6 PLOD2 POFUT4 PPTC7 PRSS22 RAB26 RBM14-RBM4 RGS2 RRAGD SAP30 SCD SH3GL1 SLC20A1 SQLE STC1 TIMM10B TLCD4-RWDD3 TMPPE TNNI2 ZNF296
Column: Table1.xlsx-Table_S16-Unnamed_2

Genes (13): CEP295NL H1-4 H2AC16 H2BC9 IL6 LGALS9B LGALS9C MB21D2 MEP1B NEURL3 NFKBIA NGFR TIPARP
Column: Table1.xlsx-Table_S16-Unnamed_4

Genes (64): ABCC11 ADAT3 APLN APOBEC1 C19orf18 C1orf210 CA9 CCDC102B CCN5 CFAP251 CFAP96 CKMT1A CNFN COXFA4L2 DDC DLX2 EGLN1 EGLN2 ELL3 GATA2 GOLGA8N GPR146 GPR158 GPR179 H2AC8 H2BC17 H2BC18 HBZ HMGB2 HNRNPC HSPA6 IGFBP3 ISOC1 KCTD16 KCTD7 LAGE3 LMTK1 LOXL2 MAFB NAALAD2 NEU1 PABPN1 PAG1 PDLIM2 PRTN3 PSMA2 RGS5 RP1 S1PR4 SLC16A8 SLC17A4 SLC28A1 SLC2A1 SNCA SNTN SPMIP1 SPNS3 SYT8 THSD7A TMEM191B TPI1 TTR UPK3B ZCWPW1
Column: Table1.xlsx-Table_S16-Unnamed_5

Genes (78): ARHGAP11B B3GNT2 BCOR BGLAP CCN1 CCNL1 CCSAP CD70 CREBRF CSRNP1 DIPK1C DLC1 DUSP10 DUSP8 EDN2 ETV3 FAM81B FBXW10 FDFT1 FGFR1OP2 FOXO3 GADD45A GADD45B GEM GNA13 GOLGA8R GPCPD1 GSTA1 H2AC18 H2BC21 H2BC4 HDIP1 HEY1 HMGCR HMGCS1 HRAS IDI1 IFRD1 IMPDH2 KLF9 LHFPL6 LIPG MED20 MIMS1 MXD1 NDUFV2 NFIL3 NR1D1 NT5DC4 PCGF1 PDZK1 PER1 PFKFB4 PLA2G2D PNCK PPARGC1A PPP1R15A PRDM16 PTPRD RNF103-CHMP3 RTN4R SARNP SC5D SCML1 SLC25A25 SLC25A33 SMAD7 STARD4 SUMO4 SYBU SYDE2 TAF3 TP53INP2 TRIM23 TRIM36 TSC22D3 VEGFD YRDC
Column: Table1.xlsx-Table_S16-Unnamed_6

Genes (170): ACTN2 ADAR ANKFY1 APOL4 APOL6 BATF2 BST2 CADM1 CCL17 CCL22 CCL5 CCR3 CD274 CD7 CFH CH25H CLEC1A CLEC7A CLTRN CMPK2 CSF2 CXCL10 CXCL11 CXCL2 CYP4X1 DDX60 DDX60L DHX58 DNAH17 DTX3L DUSP15 EIF2AK2 EPSTI1 ETV7 EXOC3L1 FBXO39 FGF19 FLT3LG FRMD3 GBP1 GBP4 GBP5 GBP6 GBP7 GLI3 GNB4 HELZ2 HERC5 HERC6 HLA-DOB HRCT1 HSH2D ID4 IDO1 IFI16 IFI27 IFI35 IFI44 IFI44L IFI6 IFIH1 IFIT1 IFIT2 IFIT3 IFIT5 IFITM1 IFITM2 IFITM3 IFNB1 IFNL1 IFNL2 IFNL3 IL12A IL4I1 IRF1 IRF7 IRF9 ISG15 ISG20 ITIH6 KLHDC7B KRT39 LAMP3 LAP3 LGALS9 LMO2 LRP2 MAK MAP1LC3B2 MMP13 MT2A MX1 MX2 NKD1 NLRC5 NMI NPR3 NT5C3A NUAK2 OAS1 OAS2 OAS3 OASL OR52B4 OR52N4 OSM PARP10 PARP12 PARP14 PARP9 PDZD2 PEX5L PHF11 PLA1A PML PNPT1 POLDIP3 POU3F2 POU4F3 PTGFR PTX3 RASGEF1B RASGRP3 RBM44 REC8 RET RGS16 RIGI RIPOR2 RNF19B RNF213 RSAD2 RTP4 SAMD9 SAMD9L SAMHD1 SDS SELPLG SIDT1 SLC15A3 SLC1A3 SLC25A28 SOCS1 SP100 SP110 SRMS STAT1 STAT2 TAP1 TAP2 TDRD7 THEMIS2 TMEM140 TNF TNFAIP3 TNFSF10 TNFSF13B TRANK1 TRIM14 TRIM21 TRIM22 TRIM25 TRIM5 TRIM69 UBE2L6 USP18 XAF1 ZBP1 ZC3HAV1 ZNFX1
Column: Table1.xlsx-Table_S16-Unnamed_7

Genes (88): ACTL10 ADGRE2 AHSG AK8 AKR1C4 ALPG ANKLE1 APCS ASB4 C11orf91 C13orf46 C15orf62 CACNG8 CADPS CARNS1 CASR CCDC184 CCDC92B CDC45 CDH17 CENPS CIDEC CLDN2 CPS1 CRP CYP24A1 CYREN DNAI4 DNAJC28 EMID1 ETFBKMT GEN1 GGT6 GLI1 GRM5 HAVCR1 HSPB6 HTR1F IGFBP1 IGFBP5 INHBB INKA2 ITPRID1 KCNE3 KDM4D KLLN LCA5L LCMT2 LRRIQ3 MTTP MUCL3 NALF1 NME5 NPIPB2 NRSN2 NWD1 OOSP4B POLN PURG RHEX RIBC2 S100A1 SEC14L4 SH2D6 SHROOM4 SLC38A11 SLC39A5 SPINK2 SRD5A3 SULT1B1 SYNC TAS1R3 TM4SF4 TMC1 TMEM45A TMIE TMT1B TTC34 UGT2B15 VWA3A XRCC2 ZNF253 ZNF302 ZNF425 ZNF470 ZNF583 ZNF594 ZNF70
Column: Table1.xlsx-Table_S16-Unnamed_8

Paper: PMC13260356
